Gene lists read by software from the paper's tables and supplementary files (Rummagene). Names were converted to human gene symbols, whatever the organism studied; row order is not kept.

Genes (1075): AAMP, ABCC8, ABI3, ABL1, ACKR3, ACTG1, ACTL6A, ACTR2, ACTR5, ACTR8, ACVR1, ACVRL1, ADAM12, ADAM15, ADAM8, ADAMTS1, ADAMTS9, ADCYAP1, ADGRA2, ADGRB1, ADGRB2, ADGRB3, ADGRG1, ADIPOR2, ADM, ADM2, ADORA1, ADTRP, AGGF1, AGO1, AGO2, AGT, AGTR1, AHCY, AHSG, AIMP1, AKT1, AKT3, ALKBH1, ALKBH2, ALKBH3, ALOX5, ALOX5AP, AMOT, AMOTL1, AMOTL2, ANG, ANGPT1, ANGPT2, ANGPT4, ANGPTL3, ANGPTL4, ANGPTL6, ANKLE1, ANO6, ANPEP, ANXA1, ANXA2, ANXA3, AP5S1, APBB1, APCS, APELA, APEX1, APEX2, APLF, APLN, APLNR, APOA2, APOD, APOH, APOL2, APOLD1, APTX, AQP1, ARG2, ARHGAP22, ARHGAP24, ARID2, ASCC1, ASCC2, ASCC3, ASF1A, ASH1L, ASS1, ATF2, ATM, ATP2B4, ATR, ATRX, ATXN3, AUNIP, AXIN2, B2M, B4GALT1, BABAM1, BACH1, BARD1, BCAS3, BCCIP, BCL6, BLM, BMAL1, BMP4, BMPER, BMPR1A, BOD1L1, BRCA1, BRCA2, BRCC3, BRIP1, BSG, BTG1, BTG2, BTK, C14orf39, C1GALT1, C2CD4A, C2CD4B, C3, C3AR1, C5, C5AR1, CALCRL, CALD1, CALR, CAMP, CARD10, CASP8, CAV1, CBX8, CCBE1, CCDC134, CCL11, CCL2, CCL24, CCL5, CCR2, CCR3, CCR7, CD160, CD163, CD34, CD40, CD6, CDC14B, CDC42, CDC45, CDC5L, CDC7, CDCA5, CDH13, CDH5, CDK1, CDK2, CDK6, CDK7, CDK9, CDKN1A, CDKN1B, CDKN2A, CDKN2B, CDKN2D, CEACAM1, CEBPB, CEBPG, CELA1, CEP164, CETN1, CETN2, CHAF1A, CHAF1B, CHD1L, CHEK1, CHEK2, CHI3L1, CHRNA4, CIB1, CINP, CLDN5, CLEC14A, CLSPN, CMA1, CNOT12, CNR1, COL15A1, COL18A1, COL22A1, COL4A1, COL4A2, COL4A3, COL8A1, COL8A2, COMMD1, CREB3L1, CREB3L3, CRP, CSPG4, CTNNB1, CTNNBIP1, CTSH, CUL4A, CUL4B, CX3CL1, CX3CR1, CXCL10, CXCL13, CXCL17, CXCL8, CXCR2, CXCR3, CXCR4, CYBB, CYP1B1, DAB2IP, DAG1, DCLRE1A, DCLRE1B, DCLRE1C, DCN, DDAH1, DDB1, DDB2, DDX1, DDX11, DEK, DHX9, DLL1, DLL4, DMAP1, DMC1, DNA2, DNASE1, DNASE1L3, DNTT, DOT1L, DTL, DTX3L, E2F2, E2F7, E2F8, ECM1, ECSCR, EDN1, EDNRA, EDNRB, EEF1E1, EEPD1, EFNA1, EFNA3, EFNB2, EGF, EGFL7, EGFR, EGLN1, EGR3, EID3, EIF2AK1, EIF2AK3, ELANE, ELK3, EMC10, EME1, EME2, EMILIN1, EMP2, ENDOV, ENG, ENPEP, ENPP2, EPAS1, EPC2, EPGN, EPHA1, EPHA2, EPHB1, EPHB2, EPHB3, EPHB4, EPN1, EPO, ERAP1, ERBB2, ERCC1, ERCC2, ERCC3, ERCC4, ERCC6, ERCC6L2, ERCC8, EREG, ESCO2, ESM1, ETAA1, ETS1, EXD2, EXO1, EXO5, EXT1, EYA1, EYA2, EYA3, EYA4, F12, F2, F3, F8, FAAP100, FAAP20, FAAP24, FAM111A, FAM168A, FAN1, FANCA, FANCB, FANCC, FANCD2, FANCE, FANCF, FANCG, FANCI, FANCL, FANCM, FAP, FASLG, FBXO5, FBXO6, FBXW7, FCGR2B, FEN1, FFAR2, FFAR3, FGF1, FGF10, FGF18, FGF2, FGF6, FGF8, FGFBP1, FGFR2, FH, FIGNL1, FKBPL, FLNA, FLT1, FLT4, FMN2, FMNL3, FN1, FOXC1, FOXC2, FOXJ2, FOXM1, FOXO4, FOXP3, FTO, FUS, FUT1, FUT7, FZD5, FZR1, GAB1, GADD45A, GATA2, GATA3, GATA4, GATA6, GBX2, GDF2, GEN1, GGN, GHRL, GHSR, GINS2, GINS4, GJA1, GJA5, GLUL, GPLD1, GPNMB, GPR4, GPX1, GREM1, GRN, GSTP1, GTF2H1, GTF2H3, GTF2H4, GTF2H5, GTF2I, HAMP, HAND1, HAND2, HDAC10, HDAC5, HDAC7, HDAC9, HELB, HELQ, HEY1, HFE, HGF, HGS, HHEX, HIF1A, HIF3A, HINFP, HIPK1, HIPK2, HK2, HLA-E, HLA-G, HMCES, HMGA1, HMGA2, HMGB1, HMGB2, HMGN1, HMOX1, HOXA3, HOXA5, HOXA7, HOXB13, HOXB3, HP, HPR, HPSE, HRAS, HRG, HSF1, HSF2BP, HSPB1, HSPB6, HSPG2, HTATIP2, HUS1, HUS1B, HUWE1, HYAL1, ICAM1, ID1, ID2, IFFO1, IGHMBP2, IHH, IL10, IL12A, IL12B, IL17F, IL18, IL1A, IL1B, IL20RB, IL22, IL31RA, IL4, IL6, IL6R, IL6ST, ING2, INIP, INO80, INO80B, INO80C, INO80D, INO80E, INTS3, ISL1, ISM1, ITGA5, ITGAV, ITGAX, ITGB1, ITGB1BP1, ITGB3, ITGB8, ITIH4, JAG1, JAK1, JAM3, JMJD6, JMJD8, JMY, JUN, JUP, KAT5, KAT6A, KAT7, KDM1A, KDM2A, KDM4D, KDR, KHDC3L, KIF22, KIN, KIR2DL4, KLF2, KLF4, KLF5, KLHL15, KLK3, KLKB1, KRAS, KRIT1, KRT1, LBP, LCN2, LEF1, LEP, LIG1, LIG3, LIG4, LOXL2, LRG1, LTA, MAD2L2, MAGEF1, MAP2K1, MAP2K3, MAP2K4, MAP2K5, MAP2K6, MAP2K7, MAP3K3, MAP3K5, MAPK10, MAPK11, MAPK14, MAPK7, MAPK8, MAPK9, MAPKAPK5, MBD4, MBL2, MC1R, MCM2, MCM3, MCM4, MCM5, MCM6, MCM7, MCM8, MCM9, MCMDC2, MCRS1, MDC1, MDK, MECP2, MED1, MEIS1, MEN1, MEOX2, MFGE8, MGME1, MGMT, MIA3, MLH1, MLH3, MMP14, MMP19, MMP2, MMRN2, MMS19, MMS22L, MNAT1, MORF4L1, MORF4L2, MPG, MRGPRX1, MSH2, MSH3, MSH4, MSH5, MSH6, MTA1, MTDH, MUS81, MUTYH, MYDGF, MYH9, MYLK3, NAA15, NABP1, NABP2, NAMPT, NBN, NDNF, NEIL2, NEIL3, NEK4, NEK6, NF1, NFATC4, NFE2L2, NFRKB, NGFR, NINJ1, NIPBL, NLRP3, NLRP6, NODAL, NONO, NOS3, NOTCH1, NOTCH2, NOTCH3, NOTCH4, NOX1, NOX5, NPAS2, NPM1, NPPB, NPR1, NPY5R, NR2E1, NR4A1, NRARP, NRCAM, NRP1, NRP2, NSMCE1, NSMCE2, NSMCE4A, NTHL1, NUAK1, NUCKS1, NUCLEOLIN, NUDT1, NUDT16L1, NUPR1, NUS1, OGG1, OOEP, OPA1, OPRM1, ORM1, ORM2, OSM, OSMR, OTUB2, OTULIN, OVOL2, PAGR1, PAK4, PALB2, PANK2, PARG, PARK7, PARP1, PARP10, PARP2, PARP3, PARP4, PARP9, PARPBP, PARVA, PAWR, PAXIP1, PCNA, PDCD10, PDCD6, PDCL3, PDE3B, PDGFA, PDGFRA, PDGFRB, PDPK1, PDS5A, PDS5B, PF4, PGF, PGK1, PIAS4, PIF1, PIK3C2A, PIK3CA, PIK3CB, PIK3CD, PIK3CG, PIK3R3, PIK3R6, PKM, PKNOX1, PLA2G2D, PLA2R1, PLCD3, PLCG1, PLK2, PLSCR1, PLXDC1, PLXND1, PML, PMS1, PMS2, PNKP, PNPT1, POFUT1, POLA1, POLB, POLD1, POLD2, POLD3, POLD4, POLDIP2, POLE, POLE2, POLG, POLG2, POLH, POLI, POLK, POLL, POLM, POLN, POLQ, POLR2I, POT1, PPARG, PPP1R16B, PPP3R1, PPP4C, PPP4R2, PPP5C, PRCP, PRDM9, PRIMPOL, PRKCA, PRKCB, PRKCD, PRKCG, PRKD1, PRKD2, PRKDC, PRKX, PRL, PRMT6, PROK1, PROK2, PRPF19, PRRX1, PSMD14, PSME4, PTEN, PTGER3, PTGES, PTGIS, PTGS2, PTK2, PTK2B, PTN, PTPRB, PTPRM, RAD1, RAD17, RAD18, RAD21, RAD21L1, RAD23A, RAD23B, RAD50, RAD51, RAD51AP1, RAD51AP2, RAD51B, RAD51C, RAD51D, RAD52, RAD54B, RAD54L, RAD9A, RAD9B, RAMP1, RAMP2, RAPGEF3, RASIP1, RBBP8, RBL1, RBM15, RBPJ, RBX1, RCHY1, REC8, RECK, RECQL, RECQL4, RECQL5, REG3A, REG3G, REV1, REV3L, REXO4, RFC1, RFC2, RFC3, RFC4, RFC5, RFWD3, RGCC, RHBDD3, RHNO1, RHOA, RHOB, RHOJ, RIF1, RLN2, RMI1, RMI2, RNASEH2A, RNF111, RNF113A, RNF138, RNF168, RNF169, RNF213, RNF8, RNH1, ROBO1, ROBO4, ROCK1, ROCK2, RORA, RPA1, RPA2, RPA3, RPA4, RPAIN, RPS3, RRAS, RRM2B, RSL1D1, RSPO3, RTEL1, RUVBL1, RUVBL2, S100A1, S100A7, S100A8, S100A9, S1PR1, SAA1, SAA2, SAMHD1, SASH1, SAT1, SCG2, SEMA3E, SEMA4A, SEMA5A, SEMA6A, SERPINA1, SERPINA3, SERPINC1, SERPINE1, SERPINF1, SERPINF2, SETD2, SETMAR, SETX, SFPQ, SFR1, SFRP1, SFRP2, SH2D2A, SHB, SHC1, SHH, SHPRH, SIGIRR, SIRT1, SIRT6, SIRT7, SLC12A2, SLC12A6, SLC30A10, SLC30A9, SLC39A12, SLF1, SLF2, SLIT2, SLX4, SMAD1, SMARCAD1, SMARCAL1, SMC1A, SMC3, SMC5, SMC6, SMCHD1, SMOC2, SMUG1, SOX17, SOX18, SP1, SP100, SPARC, SPATA22, SPHK1, SPI1, SPIDR, SPINK5, SPIRE1, SPIRE2, SPO11, SPRED1, SPRTN, SPRY2, SRF, SRPK2, SRPX2, SSRP1, STAB1, STAB2, STARD13, STAT1, STAT3, STIM1, STK4, STUB1, SULF1, SUMO1, SUPT16H, SWI5, SWSAP1, SYCP1, SYK, TAC1, TAL1, TAOK1, TAOK3, TBX1, TBX2, TBX20, TBX3, TBX4, TBXA2R, TCF21, TDG, TDP1, TDP2, TEK, TERF2, TERF2IP, TERT, TEX12, TEX15, TEX264, TFIP11, TFPT, TFR2, TGFA, TGFB2, TGFBI, TGFBR1, TGFBR2, THBS1, THBS2, THBS4, THSD7A, THY1, TICRR, TIE1, TIGAR, TIMELESS, TJP1, TLR3, TMEM100, TMEM161A, TMIGD2, TNF, TNFAIP2, TNFAIP3, TNFRSF11A, TNFRSF12A, TNFSF11, TNFSF4, TNMD, TNP1, TONSL, TOPBP1, TP53, TP53BP1, TP73, TRAIP, TREM1, TREX1, TRIM28, TRIP12, TRIP13, TRRAP, TSPAN12, TTC5, TWIST1, TYMP, UBE2A, UBE2B, UBE2D3, UBE2N, UBE2T, UBE2U, UBE2V2, UBE2W, UBP1, UBQLN4, UBR5, UCHL5, UFL1, UGT1A1, UHRF1, UIMC1, ULK3, UNC13D, UNC5B, UNG, UPF1, USP1, USP10, USP28, USP3, USP43, USP45, USP47, USP51, USP7, UVRAG, UVSSA, VASH1, VASH2, VAV2, VAV3, VCAM1, VCP, VCPIP1, VEGFA, VEGFB, VEGFC, VEZF1, VNN1, WAS, WASF2, WDHD1, WDR48, WDR70, WNT16, WNT5A, WNT7A, WRAP53, WRN, WRNIP1, XAB2, XBP1, XPA, XPC, XRCC1, XRCC2, XRCC3, XRCC4, XRCC5, XRCC6, YBX1, YJEFN3, YPEL3, YWHAZ, YY1, ZBTB1, ZBTB7A, ZCWPW1, ZFYVE26, ZKSCAN3, ZMPSTE24, ZNF277, ZNF304, ZNF365, ZP3, ZRANB3, ZSWIM7
Column: EXD-33-e15163-s002.xlsx-Sheet2-Gene_symbol

Paper: PMC11605491
